Paper: PMC4423529
Source: Rummagene, which extracts columns of genes from supplementary tables. Genes are given as human symbols even where the study used another organism, and not in the table's order.

Column: 12903_2015_Article_39.pdf-6-UA159
Genes (8): AGT, FBN2, GLS, GLYAT, GUCY2C, QPCT, SERPINA1, UGT8
